Paper: PMC7925554
Gene lists read by software from the paper's tables and supplementary files (Rummagene). Names were converted to human gene symbols, whatever the organism studied; row order is not kept.

Column: 41598_2021_Article_83684.nxml--Nearest_gene
Caption: We discovered 11 independent potential genetic variants with P-value < 5 × 10−6 (Table **3**)  Interactions between individual single nucleotide polymorphisms (SNPs) and 7 environmental factors. aChromosomal positions are based on the 1000 Genomes Project’s haplotype phase 1 in NCBI build 37 (hg19). bMAF is minor allele frequency. cThe P value for the effects of interaction between genotypes and environmental factors on BMI were assessed by using a Struct-LMM with adjustment for age, sex, and recruitment areaGJB5C1orf110RAB3GAP2*LOC100288428SNRNP48MSRA*RSPO2*MTIF3EFNB2*ZNF787ISX
Genes (6): CCDC190, GJB5, ISX, MTIF3, SNRNP48, ZNF787

Column: 41598_2021_83684_MOESM1_ESM.xlsx-Supplementary_Table_4-Unnamed_2
Caption: The environmental factors used in Struct-LMM were selected based on previous studies on BMI9,**1**  Supplementary Information 1
Genes (5): GJB5, ISX, MTIF3, SNRNP48, ZNF787
